Paper: PMC11973351
Gene lists read by software from the paper's tables and supplementary files (Rummagene). Names were converted to human gene symbols, whatever the organism studied; row order is not kept.

Column: Table1.xlsx-FWM-DEGs-Tag
Genes (14): CNDP1 DDX3Y EDN1 EIF1AY KDM5D NLGN4Y NPIPA8 NPY RPS4Y1 SERF1A TMSB4Y USP9Y UTY ZFY

Column: Table1.xlsx-HIP-DEGs-Tag
Genes (5): EDN1 HBA1 HBA2 HBB TRNP1

Column: Table1.xlsx-TCx-DEGs-Tag
Genes (7): ACTA2 DES HBA1 HBA2 HBB TAGLN TPTEP2-CSNK1E

Column: Table2.xlsx-FWM_s_DEGs-KEGG-Gene_ID
Genes (7): CNDP1 EDN1 EIF1AY NLGN4Y NPY RPS4Y1 TMSB4Y
